Paper: PMC5920140
Gene lists read by software from the paper's tables and supplementary files (Rummagene). Names were converted to human gene symbols, whatever the organism studied; row order is not kept.

Column: bsr-38-bsr20180108.nxml--AQPs
Caption: grades (Table 1), clinical stages (Table 2), TP53 mutation (Table 3) and chemotherapy agents (**Table 4**)  Correlation of AQPs genes expression level with OS in ovarian cancer patients with different chemotherapeutic agentsAQP0AQP1AQP3AQP4AQP5AQP6/AQP2LAQP8AQP10AQP11
Genes (8): AQP1, AQP10, AQP11, AQP3, AQP4, AQP5, AQP8, MIP
